Paper: PMC8530929
Gene lists read by software from the paper's tables and supplementary files (Rummagene). Names were converted to human gene symbols, whatever the organism studied; row order is not kept.

Column: can-21-2734_supplementary_data_suppst1-st3.xlsx-Table_S3-gene
Caption: Supplementary Table 1, Table 2 and Table 3  Click here for additional data file
Genes (89): LDHA POLD1 PFAS POLR2B ADSL PFKL AHCY ACLY ACADM GLUD1 ACAT2 CD38 ALDOA POLR2E ATP6V1A ATP5F1A PFKM GAPDH DCXR TYMS MVD CAD UGP2 FCSK PYCR3 SLC7A5 G6PD ENO3 PRPS2 SLC3A2 GMDS SLC1A5 LDHB EPRS1 HK2 ALDH9A1 SLC2A5 SLC2A1 PFKP IMPDH2 PPAT SRM CBS GAPDHS GART HEXA PRPS1 NT5C2 PRDX6 GMPS GGPS1 CTPS2 CTPS1 BCAT1 UAP1 MTAP ASNS SEPHS1 HMGCS1 PLCG1 P4HA1 ATP6V1B2 DLST GANAB APRT SLC25A5 MAT2A POLR2A NADSYN1 RRM1 AMPD2 RRM2B DCK CPOX ATP5F1B HPRT1 GFPT1 PDXK PAICS ALOX5 GLUD2 PLCG2 MAT2B AGL IMPDH1 RPIA SLC15A3 MTHFR GBE1
